Paper: PMC5670244 (part 2 of 24)
Source: Rummagene, which extracts columns of genes from supplementary tables. Genes are given as human symbols even where the study used another organism, and not in the table's order.

Column: 41598_2017_15221_MOESM6_ESM.xlsx-GlattOut-Unnamed_31
Caption: The constructed network contained 21**5**  Supplementary Table 5
Genes (2304): SIGIRR PTOV1 LRFN1 TRAF5 LMBRD2 DENND5A SND1 ENTREP3 PTAR1 TNRC18 MARS2 PTBP3 MARVELD1 PDS5B SAMTOR SLC66A3 RHEB MAPK1 KLHL21 NCBP2 MLF2 SNTB2 UNC93B1 GALNT3 CEP20 TMEM219 RUFY1 ITGB7 CCDC91 ZC3H7A TMEM175 LYRM7 CAPZA1 JMJD6 RGL2 SEMA6C PHF20L1 PYGO2 PNRC2 MRPL13 TFE3 SLC11A1 BLTP3B EIF3K ATR ITGB3BP NOLC1 CD55 STAT6 GPAA1 PTBP1 GFM1 CAMK4 SPG7 LRRC58 RPL27A RANBP6 FLOT2 ZNF654 G6PD HLA-DOB NUBP1 MTAP TNKS2 MYH7B DCAF15 CYP20A1 SRRT RPL4 METTL3 TTC7B SECISBP2L PPP1R18 TRIT1 CEP83 DOCK2 NBEAL2 FPR1 PALS1 DNAJB6 GGNBP2 NRM RNF139 WFS1 RXYLT1 VAMP3 HCCS HNRNPA1 IFITM2 ARL1 ZFTA TTC12 SUPT4H1 SCAF11 MMGT1 XPO7 PINK1 PITHD1 ITGA2B SNX30 PTTG1 FUT7 IARS1 MARK3 SCRN1 UTRN NPTXR KMT2E SBF1 PAK1IP1 CMTM6 NCLN RGP1 PARD6A GABARAPL1 IAH1 CXCR5 ZNF746 CHIC1 RPP38 BRIX1 GPX7 KLHL2 MYLIP ST3GAL6 UBP1 CCNG2 SLC5A3 THOC6 CYREN YIF1A MED13L CUL1 TMX1 GOLGA6L9 RABGGTA PLCG1 GABPB1 RB1CC1 PPAT RRP8 IGSF8 TTC32 ASAP1 NOP2 ZBTB4 EEF1G SP3 ZNF687 TBC1D5 NSDHL LILRA2 GTF3C3 TIMP2 RPS20 ESF1 GOLGB1 LILRB5 VAMP8 CD200R1 UTP6 PRKAR1B TXNL4A RAB2A TP53INP1 KIF20B EOLA2 DDX19B ZBTB34 DPH7 SCAF1 DNMT1 GNG10 KATNA1 TOPBP1 CCDC51 NPHP3 SH3RF3 SNRNP40 SMAD7 NAGA NPM1 DHFR EXOC1 PDCD10 PRKACA MRPL34 HEMK2 PDE3B ATXN10 ZMYM1 CDIPT WDR37 TPD52 SNRPD2 SLC41A3 RHOBTB3 IDS IPO9 DICER1 RAB5A DUSP3 TPCN2 ARAP3 TTC13 LRRK1 MEGF9 CFAP298 MTMR10 SASH3 IRF2 FCRL2 NARS2 RPL22L1 ARID3A ARHGAP30 RPL36 COX16 TBL3 RPS26 HELQ RAP1GAP2 ZBTB39 DVL3 MRE11 U2AF1L4 PACS1 TEX2 SRGN PIAS2 GAPT POLR2M IDH1 ZNF254 RPL7 STBD1 APOOL CREBBP RNF24 QPCT SDAD1 STX3 PALLD MPND FLOT1 OS9 FGD4 TOP2A PLD4 ELK4 SMARCA5 SQLE WDCP GLUL RPL26L1 NSMCE3 SBF2 XK HSD17B10 SRBD1 CLYBL NECAP1 LANCL2 OXCT1 EIF3I CCT2 GALT RIN2 TRAP1 FZD3 TMEM167A EXOSC8 RPS29 FBXL13 MTLN CEP76 TMPPE CDC25B TCEA1 LYN TAF9 SRSF3 WAC OPTN ZNF540 ELF2 EIF5A MTMR14 GAS6 EEF2K B9D2 PLEKHA2 SAT1 DDX60L BMI1 TMED7 HNRNPA3 MPI ARHGAP27 RNPEPL1 ZFP62 TTF2 SNX25 PSMD5 PLPP5 UBA1 MOSMO DOCK11 NAT10 MLXIPL PCDH1 GNS DYRK2 ERP29 CEBPD IRGQ NAA38 TM9SF2 SIGLEC9 PRPF40A NFAM1 FGGY ZNF558 DDX50 MX2 PIP4K2A DOCK5 RIT1 ST13 IL23A LRP10 MCCC1 TREML1 CRTAM N4BP2 UBLCP1 NUP205 CCM2 HMGA1 INTS8 SDCBP MTRES1 KLRG1 RAB11A SIGLEC5 ST6GAL1 ATXN1 OTUB1 PHKB HELB CCDC66 UBE2W NR2C1 CDKN2D GIMAP7 HPS6 UGDH IRF2BP2 RANBP2 KLF12 BAHD1 S1PR1 RNF181 FKBP15 TIMELESS ZNF85 LDHB OXR1 TNFRSF1B ZBP1 MRPL3 SPRY3 IL17RA CTSS BRD9 RALGDS RGS14 FRAT2 ITPKC COL19A1 MBNL3 TRIM24 EIF4B ILF2 C1orf35 UBN1 RAB7A ULK3 DDX24 ATG16L2 EDEM2 TNFRSF14 NIN SMNDC1 RABGGTB YLPM1 HSF1 FGD3 PLXNC1 MYO1F GDI1 SPRYD4 PHC1 SF3B3 PRIM1 ULK2 CYTH4 RBMS1 PRKCD KDM4B HNRNPR BRWD3 STK24 PHTF2 RPS19BP1 CYRIB UBA2 MAPKAP1 TSC22D3 TUBB MSRA TOP2B HPCAL1 EPRS1 CCPG1 TRAF3IP3 FBXW7 RPS27 MAST3 REPS2 URM1 IFNGR1 CCT7 TERF1 CLIC1 PLA2G4A LONRF1 FRRS1 ZNF10 SLC25A38 DZIP3 CRY2 CFLAR CLEC4D TPCN1 RETREG3 PLEKHG3 RNF145 GNPTAB FNIP1 CAMKK2 TECPR2 KCNE3 SMARCA2 KCNH8 RGS19 RHOT2 PPP1R12A PMF1 PREPL RNF103 DLST COMMD9 MR1 FAM78A SUSD3 CLK3 SLC30A7 SKP1 HSPA9 IMP4 RHOF ZC3H3 RBM42 GNL2 HSPA1A MGST2 MYH10 DNAJC8 PAIP2 GCA PSMA5 CHD9 REV1 MRPS34 BNIP2 LHFPL2 CRIPT LAMP2 SUOX NTAQ1 TMEM263 ZRANB2 IFT38 LLGL2 EBF1 MCM3 ZSWIM6 MRPL33 TSPAN4 PHIP RFTN1 XRCC6 MBOAT1 TMEM71 STAU1 NUP88 DDX54 PBX2 PUM2 TIMM17A PARP1 ZNF91 DENND4A ZC3H6 TECPR1 CHD1L METTL16 CHFR CSTF3 TRAPPC11 F5 SYVN1 IPO5 PRICKLE3 MBD4 RNF5 CERS2 CEACAM3 CEP57 TRIM23 MTR SETD1B NUBP2 PF4V1 NECTIN1 IMMP1L PSMD13 ZGRF1 ZNF529 KBTBD11 TAPBP PPRC1 GIMAP2 TAOK3 BMS1 CSK MCU PELI3 P2RY13 SCARF1 LARS2 MRPL32 UBL5 ATOSB RSKR BNIP3L UBFD1 TRIM28 SLC9A1 TMEM45A SCOC SLC38A1 MRPS12 RGS2 MTMR6 TPGS1 TRIM16 RC3H1 TRAPPC6B MDH2 SHOC2 TBC1D32 FCGR2A ABRAXAS1 FKBP11 CSF2RA EHMT2 UBR2 PIGN TNFRSF10B SPNS1 NACA MAPK6 MYH9 TMEM181 WDPCP MLKL SSBP4 HS3ST3B1 UBE2E2 GZMA VPS13C GORAB MAP3K4 TMEM86A ERP44 NDUFV1 FUBP1 NOL6 HMCES TGFBR3 EIF2AK4 EIF4A2 SHISA5 FAM8A1 INTS6 CERT1 LPGAT1 PURA RPL9 DHX40 SIK3 VPS29 MARK4 CCDC25 RASSF2 RAN CD2AP RNF19B ERF GYPC BASP1 PTCD3 SH3BGRL3 SLC2A6 ZBTB35 FOXO4 ELP1 MEF2A CLIP1 IL1B DCAF1 PTPN2 VAPA DPH6 STRN4 EBAG9 BDP1 KRI1 SUMO2 CMTM1 PLEKHA5 CCDC136 RPS6KA1 GFER MREG TDP1 POMP DERL2 RPS9 MIER1 PCMTD1 SCCPDH ZNF263 PCYOX1 DNM2 ZNF236 PRKCSH RAB8B MPZ PI4K2B TSPYL2 FERMT3 TNFRSF25 PPP4R3A OTUD3 HMGB2 TP53RK TBK1 BBS12 MAN2B2 GATA1 TUSC2 ZNF367 GUSB CEP290 RPL5 CD93 SELENOO H2BC21 NPL MED25 YDJC GIGYF1 RAC1 CAPZB OTUD6B TLR8 RAB1A SCYL1 LAMTOR3 RAB1B ENTPD4 RYBP NOP58 STAM2 CACNA1E GIPC3 LRRC4 CENPV SELENOT DDHD2 RIC8A ZNF672 ST8SIA4 ZNF624 EIF4EBP1 TCF7 ZNF467 PLD3 POC1B ZFP30 TSPAN33 PDIK1L ZMYM4 SYTL2 PYCARD ZNF518A IER3IP1 NBPF15 ZC3H4 NAPRT SPAG1 MATCAP1 DENND3 ITPRIP MAP3K12 PMAIP1 GNG2 NKG7 NAA20 MAP4K4 UHRF2 IPMK WDR41 MPP1 LRPPRC MRPS23 CPSF4 PIGP UBAC1 LAT LARS1 TNKS MKLN1 UBE2V2 INTS4 WDR26 PDZD4 KCNJ15 RAB5B THRAP3 SAMD4B HDGF CROT MAP3K5 TRUB1 CD53 SOS2 MED13 CTSH SUFU HSPA1L GRK6 ALG8 EIF1AX BST1 SLC25A44 TRAF3 PAQR7 SAMD8 SSB CEP63 SMPDL3A FKBP3 MKRN1 SMC2 TET2 NIPBL PRDM8 HAX1 NUMB CREBZF CAMK2D SRSF8 LATS2 HINT3 TUBGCP4 PIGW TMBIM6 RAF1 ZNF397 IFI44 RPL18 ZNF593 ZFAND3 SUSD1 USHBP1 IDH2 FAM120AOS NLRC3 MIDN SLC46A3 BAZ1A EIF3J EVI5 FARSB ZNF24 MBD1 UPF2 EIF3G RABEP1 TMCC3 MTHFD2 WDR43 MBNL2 PLAC8 ETAA1 CHMP3 KLF4 TLE1 TTYH2 HADH STX6 PLPPR2 USP34 ZDHHC18 GPD2 GPR171 STK25 PGK1 NCAPG2 PRR12 SHPRH RPLP1 MRM1 VAV2 TUBA1A TFAM LSMEM1 ATP5MK UTP4 PPIG PDK3 FAR1 ITSN2 SLC12A6 TSG101 NADSYN1 MBOAT7 ITGB5 POP5 PPP1R10 PJA2 TUT7 NUP98 RSL1D1 VAMP4 LASP1 MMP17 SNX14 NLK NONO CEP85 STAT2 PACS2 PGAP3 ITPRID2 CFAP44 TTYH3 RPL38 CEP85L ZNF516 UBTD2 ZYX WBP11 VEGFA SUSD6 DENND11 SPCS3 RASA3 CALML4 MRPL45 RMND1 PRDX2 HERPUD2 MAP4K5 ASB1 CDC50A NACC1 IQSEC1 PAK2 RPL29 PIGS EXOSC7 MTMR3 LGR6 FFAR2 TAF2 TMEM120A NOL8 SETDB2 RNF126 TMEM63A GMIP ZNF507 PRDX4 GCC1 ZHX1 LGALS12 TM9SF3 CTDSP1 PLXND1 SMC6 CMTR2 DUSP1 SBNO1 PHF21A SQOR ITGA5 USP1 KCTD12 SNX15 CCDC22 ETS2 BACH1 SLC25A37 UBXN4 METTL14 NDUFS7 COPZ1 EIF3H DDHD1 TMX4 SNX4 RAB11B KIFAP3 BUB3 XYLT2 OSBPL9 RUBCNL FCAR TALDO1 PDP2 CYP4F12 MEFV PARM1 MCM7 SHROOM1 ZNF697 RPL10A TRAFD1 STAP1 VIM PPP1R3B TGFB1 SLC29A1 REPIN1 ZNF79 TAB2 CKAP5 KLRK1 NR1H2 MYO9A IL11RA RAD21 ITPRIPL1 EGLN1 TRIM25 THTPA MALT1 MRPL16 HNRNPDL SVIP DHX36 RAB33B MTF1 LETMD1 PARVB PYGL RPL35 LRG1 DBNL RBBP4 PWWP2B RPF1 ETV6 PARP9 RARG STK40 VAMP2 GEMIN2 ETF1 KCTD6 FBXO28 HPSE DIP2B VRK2 NUP107 SUMF1 MED10 UPF1 CR1 MAPKAPK5 ZBTB41 MGAT4A RPS8 ATXN7L3B CKS2 PTCH1 PLSCR3 NFATC1 PCCB ZNF583 MIA2 SACS CRY1 EXTL3 CBL EDRF1 TRAF1 CD69 BIN2 USP9X IFNGR2 MTG2 CTSZ GTF2H1 PREX1 SEC14L1 PIK3R6 TTC14 HAL MORF4L1 STX11 RTTN GTF2B EIF2S1 TXNDC16 RTP4 MARK2 N4BP2L1 SUMO1 TMEM267 MSL1 PHF10 RLIM PLEKHM1 MED24 RHOH IGIP DPEP3 CPLANE1 ZNF852 ELAPOR2 TMED1 SLC38A6 NDUFAF4 RASA2 RELL1 TLE4 PA2G4 UBXN8 PRKCQ NDUFAB1 LGALSL FURIN ATAD5 UBE2Q1 JKAMP DISP1 PAQR6 NOL11 KIF13A RPSA REEP4 TSC2 FOSL2 ABHD17A DYNLT3 KY SLFN12L C18orf32 TAP1 PNPLA6 ARHGEF19 RPS21 TAF5L ACKR3 SPPL2A MICAL2 PER3 RAD23A RPS15 DNAJC19 RPS6 STAG2 SUMO3 PFDN6 NASP SLC43A2 WDR75 TXNDC11 ZNHIT3 GUF1 SEMA4D EEF1B2 SELENOI SNAPC2 IFNAR1 SH3BP2 MARF1 RPS3 GZMK TSHZ1 CHIC2 TRAPPC8 RPL36AL NOL7 PPIA HDHD3 POLR1D EXOC2 RPP25 PLBD1 PLAUR EIF4E3 TRIP12 WDR76 NDUFS8 PPP6C GALNT12 MTX3 ZNF22 DPP7 TOP1 SLC27A3 PRR13 GMFB RAD17 KLHL6 DEDD USP8 RPL13A TMEM141 USP53 HIBADH RPL11 C3orf62 PGM1 HLA-DPB1 PDE7A TP53I11 EIF5B NRAS FBXW5 QKI P4HB SLMAP CDC42BPG FCER1G ZMYM5 FRAT1 SNX3 XKR8 TMEM127 CARMIL2 EXOC3 UQCRC1 UGP2 MATR3 PCNX3 MKNK2 LUC7L ZC3H11A TECR FAM53C CLIP4 SBNO2 MGAM TOMM20 CHM TMEM150B SGMS2 PEA15 NDUFB10 TIMM17B CSTA PPFIA1 MAML2 IMPDH1 VSIR VBP1 PRKAR1A TLR1 WHAMM PRAF2 MORF4L2 SLC19A1 GTPBP1 ENO1 TSEN15 BTRC COG2 MAP3K11 PSMD1 DDX3X MOSPD3 SMURF2 DIMT1 LIN9 ITGB2 WWP2 SLC71A1 PYHIN1 PIK3CA RSF1 TRIM26 NKRF RPAP3 TET3 SUCLA2 CD46 RNF111 STX10 PFKP LRRC1 TMEM115 ZNF385A CYTH2 CD63 MAGEE1 GATD3 GPN1 S1PR4 QTMAN DAZAP1 MRPL1 GRINA NHP2 TSSK3 NDUFS4 TPRG1L STT3A TCIRG1 INPPL1 JTB RAB35 PPP3CC ZNF106 SEC13 IST1 CASS4 GK RAMAC ZNF574 MNAT1 MAP2K3 ZMYM2 TMT1A CDC34 NCOR2 UBA5 SIRPA EPS15L1 RBMX PPM1K PSAT1 TSEN34 RCOR1 PRPF19 SPTLC2 FLYWCH1 PIK3R3 SH2D3A TRIM13 MICOS13 HEATR1 DECR1 SF1 XPR1 HEXIM1 CA4 PTPRK FBXO11 TOGARAM1 CYP2U1 NIP7 DYRK1A GNA13 TSLIG1 CRTC2 SH3BGRL2 OTUD5 HCFC2 UBE2R2 TRIB2 RNF130 PARP12 ARMCX5 PRKCH F11R USP9Y FBRS RAB5IF TBCD TNFSF10 DOLPP1 STRN SRRM2 RACK1 DNAJC10 STAU2 SCIMP PLPP6 SURF4 NCF2 CNTRL PTPN4 NAP1L4 CANT1 SEC24D OSBPL5 ZBTB47 NOC3L GSPT1 KLHDC4 ERCC8 POU2F1 LCK OGDH TLE3 ZRSR2 GNAI3 ADGRG3 ZNF592 MTHFS ATP6V0B RASSF4 SYF2 PPM1B MZT2B CSTF2 UNC13D RPS11 ST7 ORC5 ATP6V1E1 RFX2 MOB1B PRCC RSL24D1 LRRFIP2 SRSF11 GPBP1L1 RPL31 DNPEP BCL6 TMEM102 ZNF267 PXN PHC3 POLR3GL OSBPL2 NDEL1 ICE1 DCTN4 RCN3 ERLIN1 KDM6B SPOPL PPP3R1 DYNLT1 DCTD HACD3 IK RHOB RCC2 TMEM229B SCO1 PRXL2A TC2N NAE1 SMC5 FARSA TERF2IP SEMA4B CWC25 SEC16A KBTBD12 MNDA UBE2G2 CREB3L4 THAP8 USP20 TAL1 WASHC4 HECA PEF1 HTT MCPH1 SLC35D4 ZNF550 NGDN IL2RA NAA15 XPO4 DAPK3 TG SRP54 POFUT2 KMT5B STRBP ZNF146 ZHX3 HCST SYNJ1 CIZ1 DNAJC13 MYCL ZNF644 CNOT9 ARRB2 MEMO1 TMEM43 MAN2A2 HINT2 MRPL4 SLCO3A1 HLX TM7SF3 MRPS9 PLAAT4 RPL23A WAS VNN1 WDFY2 ANKS6 SRI LANCL1 PSMA3 SP140 GLIPR2 WIPF2 ZNF138 PRF1 LMNB1 TOM1L2 RASSF3 CAPRIN2 POGLUT3 MAFB HK3 ZNF580 TSPAN13 MLH1 COP1 SLC15A3 MAP3K14 EXOC8 BCKDHB FCGRT PHF8 CXCR1 SIPA1 BCAP29 ZNF626 TYW1 HOXB3 MRTFB GSTM3 PPM1G IMPDH2 HTATSF1 DOK3 RABL2B IFT80 FGD6 PLAA PRPF40B NSMCE1 SPAG9 ITPR3 STXBP5 ZFYVE16 TBCB TMEM68 TRIM5 EID2B UBR3 OLA1 SRSF10 SNX13 GNAQ STMN3 KDM7A NRDC MAP1S TLCD5 HNRNPK HSPA8 YIPF3 VPS35 LTV1 PEX11B RP2 MOB1A PTPN23 ZNF512B CCND2 SLC12A9 PRSS23 PPM1H PBX4 XPNPEP3 DUSP14 PPM1A GMPR2 TRAM1 DPH2 DLAT RAB5C PRPF39 APAF1 POP1 USP11 GCNT4 IP6K1 FASTKD1 NDUFA11 RNH1 EAPP PILRA WDR48 OLFM4 PLEKHB2 DOCK8 SLC2A9 KDM6A DVL2 PCMT1 CLEC7A GLIPR1 ARHGEF11 HS1BP3 TRAPPC10 GPR68 CARNMT1 HBP1 NDUFB9 MRPS22 S1PR5 DCP2 NIFK TRPM7 MEGF8 SGTB UBL3 DNAJB4 EIF2AK3 BAZ2B CRK RAB28 ARF5 PIN1 MAPKAPK2 DPH3 COPS4 SP1 UBXN2B RALY PDE4D RAP1GDS1 ARK2C ICE2 ROBO3 PDLIM7 ZMYND19 RPL6 TSC22D4 HLTF RPP21 GNAI2 MRPS25 HDAC4 SEC11C PRRG4 REXO1 ICOSLG MYLK3 COX10 PCYOX1L KLRC2 TRPM3 CNBP TAMM41 S100A9 PFKFB4 JDP2 FAN1 LSM7 CSNK1G2 PDLIM1 C16orf54 RHOG TMED10 PATZ1 PELI2 SPAG5 METTL17 COPB2 KDM4C GSAP RAB21 MAPK14 GFM2 RRM2B ERCC3 FLII NOTCH1 NCOA1 SMYD5 DNAAF2 RICTOR METAP2 UBE2L3 TFB1M CPEB4 NSA2 RPL3 CHUK KCNE1 PAPOLA PLEKHF1 NAP1L1 SERINC1 ZDHHC21 POLDIP3 LDAH FBXL6 SMC1A BPHL RBP7 MXD4 TAF6 BCKDK WDR89 FOXO3 DYSF SENP7 ETS1 NDE1 FUNDC2 DGKA PHGDH ZNF416 NUCKS1 CDKAL1 PSMD7 ZNF211 UFM1 ENO3 SSBP1 PDZD11 SH3PXD2A CENPL SLC35A4 ZNF860 MAML1 NMUR1 SLC1A4 GCN1 DBF4 TXNDC9 PRRC2A NUAK2 SINHCAF NCOA2 RAD54B PSMD3 CUX1 CTDSP2 WDR6 TSPYL5 RBM47 PSEN1 UHMK1 POLK SAR1A PLXNB2 EOMES CDCA7L H4C8 NOP14 TANK MESD ZNF638 TSHZ2 IQSEC2 TAOK1 DCUN1D1 PAN2 MXD1 MST1 LETM1 CASP4 WDTC1 IL10RB PRUNE1 TBC1D10B TXN2 KIFBP SPTBN5 MS4A1 MPDU1 DNAJC3 RRBP1 IRF1 ZC3H15 LMAN2 EXD3 SELP NDST2 RBM25 HMGN3 RELT PTMA OXSR1 TRAK2 TAB3 MAPK7 SLC16A6 PBRM1 PAIP2B SLC22A4 TSPAN2 DAZAP2 LUZP1 INKA2 LRCH3 SPN CTU2 SAMD9 ITPK1 CUL4B BCL2A1 FEM1C RPL7A SPOUT1 ARPC4 CTDNEP1 PTGDR RAB37 ZBTB7B SELL IL1RAP RNF149 KIAA0232 LTB4R ARHGAP1 SH3GL1 RAB11FIP4 PRR5L LRRC8A COG7 ZNF277 RBM41 IL21R P4HTM FAM171A1 RCC1 GZMB FEZ2 TMEM179B GINS3 ATAD1 DUSP6 WDR1 PLK4 SLC35F2 NPEPPS SMTN PRPS1 PEX19 ARF1 CHST11 CMIP HAUS2 ARPC3 RETREG2 ESCO1 INPP5A DCAF13 KLHL11 GTF3C2 NEK7 MIF4GD MBD6 P2RX4 S1PR3 TRAPPC14 ROCK1 TMEM38A PDPK1 RBAK CNOT3 GAB1 MMADHC MTFMT NDFIP2 TSEN54 OSGIN2 NCF4 PHC2 PGD NIPAL2 NFIL3 MPZL2 PARK7 DUS1L DNM1L ZDHHC2 C5AR1 CDK5RAP1 PRR14 MINK1 THAP12 YWHAE MINPP1 UBE2B TMCO1 MTUS1 GEMIN5 SEC11A SSBP3 URGCP ZNF326 KIF5B FTL ANKRD13C LMNB2 TIPE2 PHF14 UGGT1 SLU7 RGS9 FLNB LBR R3HDM4 GNPAT FKBP8 COPS7B NBR1 LPAR2 ZCCHC3 F13A1 NRBF2 STMN1 NUCLEOLIN CAND1 SLC25A39 REEP5 RTN3 ESYT2 NEDD9 MYNN PPP6R1 SMARCAD1 DMAC2L SH3GLB2 SGTA EP300 SEC22A MMS22L RBM4 GOLGA7B RPL34 CASC3 FBXW8 ARFIP1 VCAN TMEM201 PADI2 SMPD3 ITK LIMD1 TFDP2 TTF1 SSR1 TNNI2 RPL26 LRRFIP1 FECH ABRAXAS2 SOCS4 ZNF256 IFRD2 NDUFAF3 PCBP1 NUP188 SEMA4A DDX52 ZFYVE9 CAPZA2 CYB5R4 ZNF717 MRPL54 KMT5A ZHX2 TRAM2 FTSJ1 USP45 BLTP2 FMNL1 FASTKD3 KDM3B FANCC TRRAP PARP2 RASGRP2 SUB1 GLT1D1 PITPNA ZNF45 HIRA MYL12B ERGIC2 TOPORS PPP1R12C FKTN SSRP1 GREB1 LRTOMT TSPAN18 ZNF33A GRB2 SIGLEC8 RPL24 IQGAP1 UBE2I RPS4X REV3L TRAF7 SPCS2 PSMG2 ZMYND11 ME2 TOR1AIP1 CHMP2A ORMDL1 TLN1 THAP7 NLRP1 SF3B1 KIFC2 VPS4A KIF22 LIMK2 RHD RFNG ATP6AP1 PTEN SCO2 ORMDL3 CDKN2AIP MLLT1 PRKAR2B DGAT2 KIT CXCR4 PPP1CA RIN3 RPL36A NFATC2 SNN MORC2 MDFIC CSF3R SPICE1 PLEKHG4 PIK3R2 TMEM161B RASGRP1 VAV1 SCRIB KDM2B PIK3R5 DRG2 SH3KBP1 ULK1 RORA ZFP90 AQP9 COXFA4 GNL3 GPBP1 SS18L2 VPS37C GOLGA2 NADK RASGRP4 RAB3D PIGB MAP3K2 COX11 IER2 TFRC IKBKE RBM5 ZNF594 LIMD2 RPS13 PLEKHO2 LY9 MDH1 SIRT7 MIEF1 TAF5 RUVBL2 GOLGA8B STOML2 TOMM70 UNG MCOLN2 TMEM167B MYO5A RAD50 SLC6A6 ATOSA NUDT21 FHIP2B RBX1 DPP4 HINT1 HSDL2 PDE5A RXRA TNIP1 LAPTM4A YPEL5 C5orf24 PITPNM1 PNPLA7 MLLT11 ARL11 TRIM4 SCYL2 RWDD4 MSN NEDD1 ATP6V0D1 MTOR RPN2 SORL1 UBXN7 PHF12 SMIM19 TMEM88 ZNF775 MAP3K3 PUM3 MASP2 MRPL58 HK1 ELAC1 SNX10 FCRL6 MPV17 TIMM13 DUS2 PAPOLG GOPC CDC42SE1 TMTC2 SH3BP5L SMARCB1 DET1 DEF6 TAX1BP1 RBM7 DCTN5 SNF8 RRP1B RPL21 RPUSD4 SNRPD1 MACROH2A1 SLC16A3 GALNT7 PPP4C LST1 IGFBP4 PSMB2 MMP9 H3-3B TP53BP2 PIK3CD HYCC2 GDPD3 XAF1 FPGT DHX34 KBTBD2 USP48 H2BC12 STXBP2 RPL19 HIP1 TPD52L2 EID1 ATP6V1C1 RBPJ ATXN7L3 LILRB4 CHMP1B PEPD HPS3 RPLP0 USP3 ASAH1 ARMH3 LAX1 FCSK MDN1 PREP DNAJA3 MACF1 SLAMF1 GATAD2B EHMT1 NTHL1 VPS13A KLHDC10 ZNF337 YPEL3 HGS SPI1 PPM1D PBXIP1 ZRANB1 CORO1C OSBPL11 UBE2H PXK ZAP70 TOM1 ANKRD13D PSMD12 PPP1R26 ZNF136 TMEM135 FIP1L1 TNFRSF1A ZBTB24 MED21 PHB1 NDUFA9 SMARCD3 VAMP5 LILRA3 BMAL1 TMSB10 UQCR11 ENTPD5 CEMIP2 TJAP1 HCLS1 NAPA DHRS7B MOB3A BAZ1B BRI3 CDK19 NOA1 TMEM59 PPP1R15B GALNT4 DCP1B HSD17B7 IFT140 CARD8 DDIT3 SSH3 SUPT5H INTS7 CSF2RB PHLDB2 CLEC17A GLRX CKAP4 DDX18 AIRIM PHF6 COPS9 USP32 MED18 ZNF292 SATB1 DMAP1 ARAP1 TMUB1 NKAPD1 KDELR1 MMUT MRPS33 STEAP4 OLIG2 TSPO IL6R RPS6KA4 GOT2 TENT4A TNFRSF17 DOT1L PAQR8 KTN1 PRIMPOL TOMM22 CYP4F3 RBM10 GAB2 RCN2 MFAP3L DGLUCY IGF2R PIP4P2 PCNP NARS1 LIG4 YTHDC1 SLC39A9 SUZ12 VPS4B FCMR CUL5 RBM22 PTPRCAP FKBP5 NIBAN2 RCN1 GATA3 PABIR2 LRRC41 IKBKG PEBP1 THEMIS ZNHIT6 CMTM2 MPHOSPH9 KARS1 CMAS HMBS UNC119 PPP1R16B MLYCD CREB5 ERAL1 PDCD1 ZBTB11 AZIN1 TP53I13 CALCOCO1 ZNF680 ARK2N RERE PLA2G12A PDP1 PPP2R2B CXCR2 ZGPAT CCNDBP1 STARD3 ISCU NLN MDC1 CPNE1 RALB PSMC2 IARS2 SUPT3H EVL CREB1 RAB11FIP1 TSLIG3C BPNT1 MRPL15 TRA2A PLIN3 CDK10 ZNFX1 AVEN MAP2K4 SECTM1 SEC31A PIK3AP1 RPL32 SYNCRIP UTP20 RARA MANBA MYBL1 KPNB1 PSMC3

Column: 41598_2017_15221_MOESM6_ESM.xlsx-GlattOut-Unnamed_33
Caption: The constructed network contained 21**5**  Supplementary Table 5
Genes (2202): ARRB2 RASGRP4 FMNL1 RELA LARS2 UQCRB RBM42 FBRS SMG1 ZNF460 TDP2 SYT11 ETV6 DYRK2 TNNI2 ARAP1 SSR4 RPS6KA5 NCOR2 CNIH4 ZFTA P2RY10 DYRK4 KDM5D EIF3H NUP85 PRKD3 NPM1 NCOA1 TRAF5 MBNL3 RTL8A MRPS15 NUP98 UGT8 USP8 SYNJ1 PRSS23 ELK4 SH3BGRL MACO1 CHIC2 TANK MUL1 JARID2 NCOA6 RIC8A CCT6A SNX5 TIMM13 PRMT1 ZNF671 RASSF2 CTBS RPL39 SUCLG1 SLC25A4 COX18 PAICS FADS1 NLK YPEL5 PAXX TPR NIN DYRK1A PRKACB SCCPDH FADD TULP3 RCOR1 RBM19 COPS7B FPGS VARS1 PTCRA OSBPL2 MESD TSHZ1 ZDHHC13 RAB11A SLC2A3 ZNF267 DNAJA4 FAN1 SLC7A6OS CASP8AP2 VASP GPANK1 METTL15 PDE7A RAB1B TXLNG PIGA RAB6A COX11 KRR1 SIK2 KIF13B TENT4A ICAM3 LTBR ZC3H13 IL2RB S1PR5 PRKAR1A PDCD11 PRRC2B KLF5 KRI1 CRKL UNC119 SUPT7L VEGFA ZC3H14 FXN MLF2 DGKE IKZF3 RAB5B TMEM43 TMEM192 TMEM263 RAB4A TTC7B MTA2 ARFIP1 ZNF175 ATP6V1A ZC3H12C IDS ZBTB1 URM1 NR3C1 RPS12 VCAN TOMM20 ZDHHC21 PRR13 C8orf33 SAMD8 MTX3 SF3B1 MAPK14 GLI1 TUFM RALB MYO9B SUV39H1 CAPZA1 CCDC9 FGR DUSP8 SLC35A1 RFC3 ZNF821 RUFY2 FRAT2 CMTM6 ADGRG5 RANBP9 KLF13 MS4A7 CSNK1A1 GMFB MOB3A ERGIC1 CTNNA1 SMPDL3A NUAK2 RCC1 S100A9 DET1 DUSP22 NPEPPS DYSF PDCL3 KCNE1 RASSF3 PRKCI SHOC2 STING1 PCGF1 RPS7 RRS1 RPL18 ZNF618 DCAF16 EIF2S1 TFEB GFUS TACO1 JAKMIP2 RPGR TLK1 TNFSF10 ZNF208 PTTG1 COMMD7 SEZ6L DNAJB4 MTMR10 LGALS12 F2RL1 NUDT1 IP6K1 NR3C2 NAPA CCNJL LSM7 LRPPRC MGAM LTV1 ANXA11 SMPD2 SLC25A38 MON1A EEF1G PSMC1 RAB27B LRBA RPL11 MAP2K3 IMP3 FAM110A ULK2 MRPS23 RPS6KB1 DOK3 UPF1 SLC12A6 CHTF18 MTERF2 OSER1 STRBP KNOP1 MAP2K4 MMP9 TRPC4AP CXCR2 PINK1 DPH6 ADGRE1 CPLANE1 RPS27 DECR1 LETM1 RIN3 UCK1 PLEK KXD1 FUBP1 CYB5A LDHA H1-2 CTDSP1 TECPR1 POLR2D MRTO4 FCGRT SLAMF6 NEIL1 PLXNC1 PPP2R2D RASGRP1 CHPF2 KLHL27 RPS4Y1 IDUA CLOCK THOC2 ELAVL1 FAM169A TSEN2 OLIG1 HACL2 COPE NDUFAF3 SURF2 NUTF2 GALNT3 CTBP2 BROX PHC3 KNTC1 SLC29A1 SLC25A39 LRIG1 RHBDD3 EIF2D ARF1 OCIAD2 PAX5 PLEKHB2 MIER1 IMMP1L RPL23A QSER1 ZNF219 LUC7L PFKM RPS6 LPIN2 OSGEP NDUFA11 RGL2 IL11RA UBP1 SP3 ATP6V0D1 PILRA TBC1D20 MRPL48 MAT2B CCDC157 RERE NUP160 OCEL1 EIF4EBP2 TOMM70 ZNF213 OAZ2 BTBD1 PRUNE1 KANSL3 PRP4K RAC1 PDCD4 SPOPL MED9 SGPL1 DENR METAP2 ZFP14 GPR160 NFIC NFATC2 SPI1 BCKDHB MAP3K3 RBBP7 SDCBP WASHC4 RAB11FIP4 ENTPD1 PNRC2 PI4KA DNAJC16 SDHC MADD ALKBH8 DDX24 LYN TSPAN9 HACL1 ZCCHC10 WWP2 STXBP3 RIN2 MRPS22 USP3 IDH1 HPRT1 G6PD MYADM RAD23A MAN1B1 IFT46 PSMD14 ASB1 STK40 SNRPN IRF5 MKS1 MAGEH1 TACC3 UBE2L3 KIF1C SLC25A44 SGK1 CEP19 TMPO INTS1 HNRNPDL PRPSAP1 ATP1A1 ISY1 GALNT7 CLIP4 SOS2 STRADA LAMP2 GLT1D1 BBC3 FPR1 DYM CYB5R4 EOLA2 COPS8 PIGT STAT3 PDCD10 SLC25A12 RPL36A KCND1 SAMD4B NCALD PDLIM7 SH3BP1 BCL9L CEP89 JPT1 IARS1 ARHGAP1 CYCS INO80 NARS2 OSBPL11 CSTA PSMA3 MTMR3 LPAR2 RPL9 DTWD2 GPR146 EVL SAMD3 DNAJA3 ENO1 LTB4R TPX2 POLH CLSTN1 WDR13 SNX25 HERC4 TNRC18 DDX59 RMP64 DMTF1 LANCL1 ITGA5 UEVLD PCNP DAZAP2 NDUFA6 VIM EMG1 GIT2 TMF1 NRBP1 SRPK1 S1PR1 KLRD1 SNRPB GMNN ZNF3 MDH1 SF3A3 NUDT21 MS4A6A TAX1BP1 RPL35 NGLY1 XPR1 LYRM4 CANT1 TMED7 INTS6 AIRIM KLHL18 CXCR1 NUMB PPP2R2B IARS2 MRPL10 DLG1 PGK1 CD58 NHP2 CEPT1 UHRF1 TBP KIF22 PHF12 RBPJ ZNF136 PXN CYP4V2 TLN1 PIK3CA NBEAL2 CCDC126 STUB1 E2F5 SPSB3 BMP1 JTB SNRPC PSIP1 MED13 ANP32A MRPS28 FLOT2 ST6GALNAC3 ZNF84 DCAF1 DDI2 RNF103 SSNA1 ZNF790 TM9SF4 THAP5 POLK DUSP12 LRRC4 PTPMT1 KIF18B SYNGR2 EID1 TIMP2 RAD54L2 UBE2G2 MGA ZMAT2 TMEM109 OAS2 RPL4 RPS5 RPS27L SLC6A6 RBMX IL1RN MCM3AP MKRN1 SRSF8 MRPS34 REPS2 SKIL DSE SQOR BRD4 EXOSC2 FLNB STAG2 NLRP12 ZNF106 SEC11C MANSC1 GLS CRISPLD2 YDJC PIGS MED13L CMTM2 PPP2R5C PSMA2 TGFB1 PTEN RPL6 PLA2G4A ATG16L1 LOXHD1 NCOA2 CALCOCO1 GNPAT SLC35A4 GNAI3 CNST OSTF1 LARP4 PMF1 UCP2 SNRNP35 PHF10 TMUB1 TRIM52 NCOA7 NOLC1 SLC25A37 ZMYM2 THOC1 FGFBP2 PRNP TSC22D4 PPM1B SLC20A1 RPL19 ZNF367 ATXN7L3 DNTTIP2 TSG101 SMC2 TP53I13 ELOC SMAD2 SLC39A6 RAB2B ZMYND11 IQGAP1 ZNF45 RCL1 ZNF37A PPP1R14B YTHDF3 RPS13 SF3B5 STK25 NKIRAS2 ATP6V0B PPBP MAGEE1 FBXO9 BMS1 CLIP1 HNRNPH1 TRIM16 RNF10 PIP5K1A RTL8C SUMO2 WIPI1 SNX2 CCNC MANBA TRPM2 FIGNL1 FAM133B THTPA IL18 UCHL5 SCAF1 WDR83OS MOGS RFTN1 TSC2 ZAP70 RAD51C GMIP RBM38 PEDS1 RBM14 NUFIP2 MAD1L1 CARNMT1 PPP1R3F ILF3 MED18 IFFO2 CLSPN ELP4 TRAPPC8 GPSM3 PCCB NIPAL2 IL17RA DOCK5 SACM1L MRPL35 OXCT1 MDC1 TERF1 TCP11L2 CELSR1 PDHA1 CD96 STK17A IRF2BPL CIRSR SGO2 PRPF39 SOX4 CD46 SLC25A24 GP5 GOLM2 TMEM167A BCL3 PPA1 H3-3B NGDN EIF5B CRLF3 TAB3 TRIM37 GCC1 SUPT6H IRF2BP1 RABL3 SLC45A4 MPV17 NDUFS1 PDPK1 USP38 RDX PROS1 PTPRE SPAG9 MACROH2A1 MRPL3 CEACAM3 PCSK7 SLC46A3 CDC42EP2 GNAI2 SH3BP2 GIMAP6 TAF9 C12orf57 F5 YARS1 RFC1 NBEA COX6C SIGLEC8 SLC9B2 PSMB2 NDUFA1 GPCPD1 TSPAN10 TOP2A VAV2 RSKR NUCLEOLIN ZNF83 CDC34 PLCD1 NAP1L4 PRDX1 IPO5 SLC7A5 PCSK6 CRK PPP1R15A NDUFA3 NDEL1 RAB1A ITPRIP PSMB6 CENPL MAP4K1 ZBED11 BIN3 KLHDC4 SPAG1 MCTP1 ARHGEF11 SEC24D NT5DC1 NRM RTKN2 SOCS5 ITGB5 TCAF1 CIAO2B TNFRSF25 HNRNPUL1 SARNP GLRX3 SACS SPAST FKBP3 RNF6 EBP SLC27A3 SCAMP4 HCK SLC8B1 RNF130 PSAP RIOX1 CRY1 RNF145 ARID3B RAB35 BNIP1 YPEL1 ZNF583 SP100 PRXL2A ATAD5 MRPL16 PRKCH LCN10 MTMR4 STAM2 TSEN54 VPS13A HINT2 TMEM60 BLMH GSK3B MS4A1 NDUFB8 CSF3R FCGR2A MRPS12 NDUFS7 PRPF19 ARHGEF9 PTCD3 HMGN3 STRAP MBD6 C5orf22 PPIA MKLN1 PIK3CD SLC35A5 WAS ZNF594 WSB1 ZNF507 LRRC57 UNG CORO1A ENOPH1 MDH2 UGGT1 EVI2A QRICH1 FTSJ1 DVL2 RBBP9 ZNF529 MYO1F IER2 SLC9D1 FCRL5 MRPL58 SPHK2 RAPGEF6 BCCIP TUBD1 NADK IFI44L NPRL2 TNS1 FASTKD2 PRKCQ LETMD1 ZNF35 NDUFA9 JKAMP ENTR1 PTPRCAP STRN3 DDX28 TLR2 ARMH3 GPR157 PISD TSLIG1 CYTH4 GPN1 ZNF469 AVEN ICMT RUBCNL RSAD2 ZNF526 C5AR1 CTDSP2 RHOA ST3GAL4 PPP3CA TNPO2 RPS10 BASP1 CAND1 LUC7L2 RFX1 TP53I3 RRP1B ST6GAL1 GPR18 MEGF9 CCDC25 IL21R GAB2 GMFG ZNF717 RAB7A FERMT3 POFUT1 ZNF592 PNPLA6 SSR3 KLHL2 CFLAR SCYL2 SHISA5 PEX3 HNRNPK RPN1 SREK1 DENND3 MLEC SGTB SFXN4 SLC25A19 TOP2B PRKDC UBR4 RPL3 LENG8 ARHGAP27 SETD7 USP21 RABL2A LIG1 PPM1D NATD1 CDCA4 BPNT1 DICER1 JAK2 PAQR6 GCA ZER1 ZRANB1 ESF1 LMNB1 ZBTB25 HSPH1 ZXDA NOL10 PTPN14 STAU1 ZFP36L2 TARS1 TFDP2 NSMCE4A BCAP31 POLR1C PSD3 JRKL PLXNB2 MTREX NUCKS1 ZCRB1 MRFAP1L1 TIPE2 PAK2 GNL2 PFKFB4 FXR2 CUX1 SRSF3 RORA TGFBRAP1 GRAP DOCK2 NASP RNF139 SNRNP40 ZFTRAF1 GOLGA6L9 KAT8 PLXND1 GPS1 OAT RPS27A RUNX3 GMPR IGF2R MSL1 DENND10 ARK2C PLBD2 CELSR3 MTMR14 UBE3C MAPK9 TCL1A PANK3 GRPEL1 HGS EXOC6 RAP1A KBTBD4 UBE2N GATD3 ERO1A N4BP1 MARK2 PALS1 TAF10 USP9X TRIM25 CLIC1 JMJD4 TDRD7 KCNA3 WDR75 MNDA ZWINT SETD1B UBE2A ZNF85 G3BP2 ZNF644 NAE1 RP2 ZC3H15 SNRPB2 PPM1A MAP4K5 UTP20 NDUFB5 PGM1 IRF2 MTA1 ECE1 LRRFIP2 SLC12A4 FBXO25 BUB3 RAB27A TIPRL SH3GL1 RPL10A ZDHHC16 ZNHIT2 PPP3CC MEMO1 SLC2A1 MED28 FOXO3 SLF2 TMED5 MED4 TFEC SLC38A1 TM9SF2 BCL6 PSMA5 TMEM212 EIF3I RTTN VPS50 TOR1AIP1 DDHD2 BRD9 PLCL2 LRCH4 MTG2 KIFAP3 SRSF11 COQ10B PPP1CC RNF149 NAA15 USP20 USP32 ZNF148 BAZ1A CLASP2 CRTAP KDM3B PDCD6IP ST3GAL1 ARHGAP9 HHEX ZNF281 RPS21 SLCO3A1 SEC14L1 SERP1 EVI5L ZNF248 TXNL1 SCP2 LAT CHMP1B DDB2 PPP1R3B PTPRC UBE2B ZCWPW1 SLC11A1 OPTN MTRES1 MLKL LONRF1 MOB1A LDHB DMXL2 GTF2H4 TMEM71 ZNF76 ST8SIA4 FAM114A2 IBTK PCNA SPEN GIT1 IFNGR2 TNFRSF14 HIVEP1 RAB5C RREB1 PPP1R18 PRRC1 DDX39A GABBR1 TBC1D10C MAP3K4 FIG4 DHTKD1 ZNF383 WBP4 USP25 ARL11 GPR108 ZBTB7B NDFIP2 LST1 RPL15 RPL5 TLR1 SNRNP48 SLPI PBX2 BEST1 TALDO1 TKT SORL1 CDK19 CARHSP1 PYGL SULT1B1 METTL22 CYRIB TOR1AIP2 RARG CHMP2A RPL21 LCMT1 CCT2 MED10 DIP2B KPNB1 NDUFB4 MAST3 CAPZA2 HNRNPA1L2 MEF2D SMC6 UBN1 MINDY2 DEF8 GGA3 PRPF40A WDFY4 TMEM179B RPS24 FAS ATXN7L3B TMEM120A XK RPLP2 CORO1C HADHB DSTN DMAP1 MRPS27 TBL3 GASK1B PRR14 FHL1 PPIL2 DCAF17 RNF19B PDZK1IP1 LPAR6 TYK2 CCAR2 PTPN2 MPZL2 PSMC2 PHF23 OSBPL3 C1D SMUG1 LMTK2 ITPK1 RAB8B RGS14 PIGP DDX18 ODF2L KCMF1 VSIR RNF44 UBE2L6 CAMTA2 TAB2 TWF1 TIMM23 GIGYF1 SNX10 SLC16A5 ZBTB44 ZNF337 TUBB R3HDM4 PIK3R5 TCF20 HEG1 BDP1 MREG DMAC2L GLIPR2 TSPYL5 RGS2 FKBP1A IFT20 PDS5A DROSHA CEP290 SH3PXD2A ZNF557 PYHIN1 ULK3 CYBB SRP9 DHRS12 TBC1D32 CYBA ZNF146 PTGDR2 OR52K2 RRM2B LOXL3 UBA1 SCML4 PFKFB3 UTP4 DPAGT1 HIGD2A ATP6V0E1 XPO6 MORF4L1 TMUB2 CLMN NTAN1 PCNX1 PSMB7 VCPIP1 VAMP8 ELF2 EPB41L4A EPC2 PRF1 VPS13D FANCM SPAG5 SETD1A SUCLA2 U2SURP SDF4 LTBP1 HIRA SDAD1 PPRC1 THAP2 TMEM147 SLC39A8 PAK1 MBOAT7 CWC25 RC3H1 SLC35F5 NLRC3 SMS POM121 HLTF TRA2A TRAK2 CHST11 RNMT PIGC EIF2AK4 EEIG2 MFSD12 CEP83 ARPC1B ARF5 COMMD6 POFUT2 GAB1 KIF5B ITGAM MAPK3 TRAPPC1 INKA2 TRAPPC11 NME2 RAB3D RNF144B PATL1 CSF2RB GGA2 TTC16 NPAT SRP14 WBP2 KLRG1 PHC2 RAB4B PDGFD TRIM28 MOSMO TOPBP1 ZNF609 CAMK2G SLC25A6 TMBIM6 ZNF581 ELOA NINJ1 RRP15 KMT2A PTBP3 CYP20A1 MTHFD2 GRB2 INPP5D LILRB4 ROGDI QPCT NIPBL NPLOC4 UCKL1 KBTBD2 PRPS1 TULP4 GDI1 KLHDC1 YME1L1 NFIL3 RPL37A BUD23 ARPC1A SHISAL2A NEK7 RETN UNC13D SNX27 HIPK3 P2RX7 PHB2 TNFRSF9 MPG SAT2 ORC3 RPS23 MSRA PRKACA DNAJB6 SYF2 JMJD1C SPTBN5 USP4 B9D2 CCNB1IP1 PCNX2 HSPA13 IMPA1 CEP76 PHLPP2 BID CWC27 CCPG1 GOT1 SDR39U1 DEDD2 PITPNM2 GPX4 TOM1L2 GDI2 CNOT3 TMED8 GPBAR1 SEMA4C DPP7 CASP9 GALNT4 TRIM8 PYCARD DDX20 GLA TMEM128 GATAD2B GCLC PTPDC1 GPATCH8 ERCC5 SLC25A36 SLC25A43 FOSL2 GPRASP1 TCF7 SH2D1A LNPEP FTSJ3 PPFIBP1 NRBF2 RNF24 SMG5 ZNF519 MTERF1 SNRPE RASGRP2 MAP4K4 HINFP UBFD1 HEATR1 MSL3 VPS37A ITGAX MARF1 MORC3 SNX11 EIF2B5 COQ10A MMD FAM20B SCAF8 CYP4F3 PPP1R9B SNX13 WDFY3 ELF1 ATG3 TSPO DNAJC3 SLC15A3 UAP1 KIAA0232 SLFN11 ERAL1 ENOX2 CFP MYD88 SUPT4H1 RPS3 TBK1 SLC43A2 MRPS35 EEIG1 SLC27A1 NBR1 TAF6 SBNO2 INTS10 TMEM209 SMYD5 NLRP1 TIMM17A USP1 HECW2 CASD1 MRPL37 ABRAXAS2 DENND5A GNA15 SVIL PLIN3 ETS1 RAB5A CEP68 FGD3 ATR GSN DNAJC19 TOLLIP DZANK1 WAC ZFHX3 RAMAC UBR2 SEL1L LCK PACS1 ZBTB5 STARD3 PLEKHM2 UBN2 MATR3 JUND ZDHHC4 NAA25 GNB2 EIF4H CYSLTR2 SMAD5 ZBTB6 JUNB DEXI PAIP2 SNX8 STXBP5 HEBP2 TTYH3 SLC12A9 SELPLG ERMAP ZNF804A CIZ1 CHD6 EEPD1 EPN2 GORASP1 RPL18A NOL11 SMYD2 COG2 RB1CC1 ZNHIT1 NSMCE3 STX17 KBTBD3 PWWP2B GABPA STK35 MTR SUMF2 UCHL3 RABL2B RDH11 RAB37 TUBA1B PDGFRB GSS SLC16A3 NIBAN3 NRIP2 RYBP MYBL1 MTUS1 DVL3 CAMK4 SLC39A14 ZBTB35 WDR27 KCTD7 EDC4 GEMIN2 FHDC1 NFATC2IP CDC50A PRAG1 RPLP0 TRIO PRKAG1 SERPING1 SIRT7 DPH5 SETD2 RAB10 MRPL34 HNRNPH2 TP53 COPA PI4K2B KLF7 SLC19A1 UBE2E1 TMEM181 SPRYD4 SOD2 LILRA5 MGST1 TIMM17B APOBR HBP1 GPBP1 TSPYL2 SSRP1 SMARCAD1 IL6ST RLIG1 IGSF8 FLII GYG1 LCORL DUSP1 FANCF ARHGAP45 NCK1 CHMP3 ILKAP RANBP3 POLR2B UBE2Q2 EIF4A2 CCDC66 FBXO46 RPS6KA1 EXOC1 METTL9 LAMB2 ITPR3 NUP50 LLGL2 HYCC2 RPSA YES1 VPS26B RNF31 NR2C1 PPFIA1 DNAJC10 RNH1 GLOD4 MFHAS1 TMEM204 IER3IP1 RAB32 RNASE6 DZIP3 SNU13 PPP1R12A FAM131A CBLB TBX21 MCTP2 GIMAP5 TRIP12 VWA5B1 NDRG3 POLD2 TUBA8 GATA1 NUP35 ATP6V1B2 ZNFX1 SEMA3C ZFYVE16 CHST15 PBX4 CREBBP USP28 TSPAN33 KLC1 MRPL9 H2BC21 PTPN4 GIMAP7 FMO4 ZNF420 PNPLA2 TSHZ2 CPAP XPO4 IMPDH1 BCL2A1 PSMB3 RNF111 OTX1 DCTN4 SERBP1 OGT RGS12 ZCCHC2 RBM23 R3HDM1 SLK EDEM3 TMEM102 TAP2 USP33 RAB28 DRC2 RTP4 THAP7 MLYCD S1PR4 RASGRP3 DCP2 IRGQ RPUSD1 RETREG2 MCMBP GPALPP1 IGFBP4 N4BP2L2 PPP4R3A HSF2 COP1 TCEA1 MRPS25 UBA2 MTF1 OS9 TRAPPC5 MLX NOTCH1 SOS1 HYLS1 ZRANB2 PSMB8 VPS35 TMEM127 BMX GPATCH2 NDUFS4 TET2 SP1 FNDC3B PRPF38B SESTD1 DCTN5 ST3GAL2 RICTOR TPRKB RAI1 DENND1B LAS1L DCLRE1A HDDC3 HSD17B4 USP53 GSTCD DENND4C KLF12 NOTCH2 USP19 DNTTIP1 IL6R TSPAN17 DHRS7B TRAT1 SIGIRR MMGT1 GOLIM4 ROCK1 ADGRE3 SEC61A1 STAT1 PLEKHF1 SOCS4 PANX2 TP53INP1 ICE2 MIER2 MAGED1 PRSS33 COG5 PELI2 STAT6 TBC1D10B YWHAE ZNF813 RALA STXBP2 TNFRSF1A B3GNT5 ETAA1 NAA20 TFE3 CFAP418 MOB4 EEF1B2 USP7 TMEM154 PARP15 IL32 KCNE3 ULK1 CARMIL2 HCCS NARF ELL DOCK7 SH3BP5L KDM4A RUVBL1 RAB39A MED23 RPL32 THRAP3 DGAT2 STYX PAFAH2 CDC42SE1 IFNGR1 LPGAT1 RPL29 TNFRSF10C HNRNPA1 UBE4B GOLPH3 SLC71A1 MINK1 UGP2 TERF2IP REST RPS29 SELENON PDS5B IRS2 PITPNA MTERF3 CSF2RA PLEKHM1 MSN CLTC POLR3D LASP1 CHMP7 DBNL RAB21 PTP4A2 TBL1X ATXN10 ZNF451 PDE6A PJA2 PPP1R12C PCID2 ZNF292 SRPK2 PHIP RPL27A TUG1 DGCR6L KDM6B MCM3 YPEL3 LMAN1 TARBP1 SLC7A11 ANP32E PTMA DUS1L SNRPF LILRA2 NUBP1 TEX2 RPL7A VMP1 TRIM14 DCPH1 LDLRAP1 PIP5K1C TWF2 DGKA PIP4P2 CETN3 COX10 SIGLEC9 SNAPC3 ZNF512 PRDM1 AZIN1 RPL31 PSMA6 SH3GLB1 MAP1S HSPA9 RNF126 PGLS HNRNPAB PER2 POLR3E ZNHIT6 NEK4 SART1 TXNDC15 RPS6KA4 USP11 CDK8 RGS19 DNM2 PPP4C ZMIZ1 DAP3 FAR1 CDK5RAP2 PM20D2 PAN2 MBP RNASEH2C NAGA NEU3 GPHRA TRPM7 PAPOLA CTU2 VPS13C USP49 MSTO1 SUSD6 NIBAN1 ATOSB PA2G4 VPS13B PLPPR2 HK3 LY9 ARPC4 CHFR GZMA MEX3C HSD17B11 NARS1 TEX10 FAM120A KATNIP CTSZ TLCD2 NT5C MLLT3 TPD52L2 RBM47 LTBP2 CCDC88C LACTB MX2 CCT4 KIF21A TNRC6C P2RX5 DDX3X ZNF860 DDX47 RBM5 RAP1GAP2 TUBA1A PKN2 TNFRSF10D CTSO LRP10 POMP MAN2B1 NOP14 ZDHHC18 TESC RSL1D1 LMLN ZC3H6 NOC2L KRCC1 MAPK1 SNTB1 RPRD2 RAD21 ASAH1 EML3 TAF3 PGAP6 RPL22 NFAM1 NMI NMUR1 UBXN2B TRPT1 IQSEC1 YJU2 BSG PLXDC1 PGD ZSWIM6 UBAP1 RFLNB TCEA2 PRKCD CDCA8 GNA13 MKNK2 ZNF549 NUP205 UGCG ZC3H11A KIF20B HELQ HSBP1 MRPL4 OTUD5 MEI1 CLYBL MSL2 SBF1 USHBP1 BPNT2 NR2C2AP RNF157 DDX56 RFFL SF3B3 ZHX2 NEDD9 CMTM1 MITD1 MAPRE1 PREX1 UBE2W RNF121 ZNF746 RAB13 PHOSPHO1 SP2 HEMK1 RAB22A RTN3 PPM1H PHF20L1 RBBP4 ITPRIPL2 SMARCD3 EPN1 MYH9 GDAP2 MMADHC ZMAT5 LONP1 ZNF641 TLE4 METTL18 SELP PIGH PEBP1 KLHL21 RALGAPB VBP1 TCERG1 FURIN PASK CAB39 ATG7 COPS9 CMIP STAT5B TSEN34 ITGB7 SUB1 PMVK TPRG1L ZNF646 CYB5B PCK2 FCHSD2 MXD1 EBF1 ZNF22 KLHL12 SLC4A7 PTBP1 KIF13A NPL FMO5 MAP4K2 RPS6KC1 CLEC4E CEBPD ZDHHC7 RTL6 NAA38 PSMC6 ING3 HACD2 NCAPD2 SECISBP2L ZFP62 USP34 NDST2 SPARC GFOD2 SET WNT10B PIGL ZBTB47 UBA3 IL10RB MAN1A2 CDH26 RPS15 ST3GAL5 RAB9A RPLP1 PPP1CA KDM4C TNKS2 RAF1 TOPORS PMS1 ST3GAL6 STN1 NUP210 UBTD1 ASH2L ZNF574 RNASEL CHM CADM4 QTMAN ZNF737 MTMR6 CAMKK1 USP9Y TRA2B BDH2 C1GALT1C1 MAML1 IL23A MIB1 DDX19A RPL30 DNAJC30 SPPL2B FYCO1 LAX1 PEA15 TRAPPC14 CCNDBP1 RRAGA TBC1D2 DYNC1I2 UHMK1 ITPKC TSLIG3C LSM5 PF4 SUMO1 ZNF24 PALLD UBA5 SNRPD2 SSBP4 FBXO38 PEAK3 PRRC2A KMT2E CDK5RAP1 QTGAL STAU2 XRN1 NDUFC2 RXRA RRBP1 SLC35C1 TSFM ZGRF1 CXCR3 DDX19B SIRPA NOP2 NOP58 XAB2 KDM4B TDRD9 SAMD9 MRPS14 RIT1 SPOCK2 STX3 TM9SF3 SLU7 BKGD RAB24 SLC44A2 RHOG STX7 PIK3CG MIF4GD ARL8A ZEB1 RNF25 P2RY13 RHOH IKBKG BOD1 NCF2 DENND11 BUD31 DHX29 E2F3 MAU2 NSA2 RFNG SF3B4 DLST PELI1 SEC61G FAM91A1 HCLS1 SPG11 FAM53C MIDN BNIP3L NCF4 POP5 TPP2 FBXO30 IRAG1 PREP ZNF230 LRP3 USP54
